Paper: PMC1683560
Gene lists read by software from the paper's tables and supplementary files (Rummagene). Names were converted to human gene symbols, whatever the organism studied; row order is not kept.

Column: 1471-2105-7-S2-S5.nxml--Unnamed_0
Caption: clustering since one gene may map onto many molecular functions or biological process. Table **2**  Common genes among the functional groupsF2F3F4F5F6F7F8F9F10Total-shared
Genes (8): F5, F2, F9, F7, F10, F3, F8, ATP5PF
